Paper: PMC11210811
Gene lists read by software from the paper's tables and supplementary files (Rummagene). Names were converted to human gene symbols, whatever the organism studied; row order is not kept.

Column: pone.0304950.s002.xlsx-Sheet1-Unnamed_0
Genes (7): ADRB1 TCF7L2 NOS1AP REN NOS3 PLA2G4A PTPRD
